Paper: PMC12420363
Source: Rummagene, which extracts columns of genes from supplementary tables. Genes are given as human symbols even where the study used another organism, and not in the table's order.

Column: MOL2-19-2594-s001.docx-3-Gene_name
Genes (50): ADAMTS12, ADAMTS3, ARHGAP24, BIRC3, BRINP3, CADM2, CCNI2, CD38, CHSY3, CLIC6, COL11A1, COL4A5, CPA2, CPED1, CPNE4, CTSE, CYP17A1, E2F7, EFNA5, ENPP4, ENPP5, ERBB4, FUT3, GRM8, HMCN1, IGSF10, KCNJ8, LAMA3, MARK1, MCOLN3, MN1, NAALADL2, OSBPL1A, PCDHB5, PGC, PLA1A, PLA2G4A, PTX3, PYGO1, PZP, RALYL, SEMA3E, SLC25A12, SPINK4, SSTR1, ST6GALNAC3, TRIM9, TRPC6, VEPH1, ZNF462
